Paper: PMC6786872
Source: Rummagene, which extracts columns of genes from supplementary tables. Genes are given as human symbols even where the study used another organism, and not in the table's order.

Column: mBio.02121-19-st001.docx-0-Supplementary_Table_1_Fluorochrome-conjugated_antibodies_used_in_flow_cytometry
Genes (18): CCR4, CCR5, CCR6, CCR7, CD27, CD38, CD4, CD69, CD8A, CXCR3, CXCR4, CXCR5, IL17A, IL22, KIT, KLRB1, SELL, TNF
